Gene lists read by software from the paper's tables and supplementary files (Rummagene). Names were converted to human gene symbols, whatever the organism studied; row order is not kept.

Genes (7): BDNF, CSF2, CXCL8, IL10, IL2, IL4, IL6
Column: sj-docx-1-ict-10.1177_15347354251314514.docx-4-Unnamed_0; sj-docx-1-ict-10.1177_15347354251314514.docx-5-Unnamed_0

Paper: PMC11755541
